Paper: PMC10288685
Source: Rummagene, which extracts columns of genes from supplementary tables. Genes are given as human symbols even where the study used another organism, and not in the table's order.

Column: 12967_2023_4264_MOESM12_ESM.xlsx-NanoString-Materials_S2_Nanostring_nCounter_mRNA_data; 12967_2023_4264_MOESM12_ESM.xlsx-NanoString-Unnamed_12
Caption: supporting our results can be found in Additional file 11: Materials S1, Additionnal file **12**  Additional file 12: Materials S2. Nanostring nCounter mRNA data
Genes (798): NGF, GLI1, FANCB, SPRY4, TGFB3, CCND3, COL6A6, COL27A1, GNG4, SMC3, RUNX1T1, COL24A1, CCNO, FGF9, SOX9, SOCS3, TNR, NOTCH3, CDC25B, CALML3, KITLG, GRB2, PDGFRA, MMP9, OSM, H2BC11, DNAJC14, WT1, CACNG1, CASP7, BRAF, HDAC5, BMPR1B, WNT3, BMP8A, WNT2B, FOXO4, NTRK1, U2AF1, FZD8, TGFB2, MECOM, RASGRP1, IRAK2, CACNB2, AMER1, PCNA, WNT2, RAD51, ENDOG, TNFAIP3, NTHL1, CACNA2D4, GNG12, CDC14B, HRAS, COL2A1, ATRX, DNMT1, ARID1B, IL2RB, TGFB1, ID2, SYK, FGFR3, FCF1, IL12RB2, IL10, BLM, IKBKG, PRKCA, PRKCG, SFRP2, PBX1, H2AC13, PRPF38A, FGF7, TLK2, RASGRF2, BDNF, IL19, EGF, PLA2G4A, COL5A2, XRCC5, ETS2, ITGB4, CACNB3, NFATC1, BMP2, GRIN2B, NOG, DLL4, DDIT4, EGFR, IL22RA2, SOCS1, PKMYT1, BAIAP3, FGF12, CACNA1G, ATM, GATA2, ID1, CASP10, INHBB, ALKBH2, TTK, BIRC7, VEGFA, LIG4, STMN1, DKK2, PRKACG, CCR7, VHL, SOX17, ITGA7, CXCL8, ITGA8, CCNE1, NOS3, GPC4, PIK3R4, COG7, IL20RA, PLA2G4E, BAP1, FAS, CDK4, EIF2B4, CDKN2B, SIN3A, ALKBH3, LEPR, CC2D1B, TINF2, LEP, IL1A, CACNA2D2, DLL1, NPM2, LFNG, SPOP, TERF2, MAPT, PRKAA2, IL3RA, H3-5, ACVR1C, PTCRA, AMH, TLX1, AR, HHEX, BIRC3, PROM1, ACAD9, HSP90B1, SFN, PLA2G4C, CNTFR, KLF4, IDH2, CDH1, JAK3, NUPR1, PPP3CC, NSD1, RBM45, DDX50, SRSF2, PDGFRB, H3C10, ETV7, ZKSCAN5, NFKBIZ, SLX4, BCL2L1, XPA, AKT1, EP300, MAP3K5, VPS33B, PTPN11, TMPRSS2, PML, TBL1XR1, MPO, SUV39H2, CCND2, LAMC3, FZD7, TSC1, CREB3L3, WNT6, BID, HES5, NTF3, ITGB7, LAMB4, SOST, EYA1, RASGRF1, TNFRSF10A, SHC2, CCNE2, FGF2, FGF14, MCM2, PLA1A, MYD88, IGF1R, CASP9, MDM2, MLLT3, IFNA7, IGFBP3, WNT5B, FGF23, HSPA1A, DDIT3, CALML5, MNAT1, PAK5, GDF6, PRMT8, PTPRR, SETD2, BRIP1, MSH2, LAMC2, CDKN1C, CCNB1, PBX3, FOS, CACNG4, DKK1, HMGA1, TGFBR2, AMMECR1L, BMP4, MAD2L2, CHEK1, BCL2, IL6, SOS1, TRIM39, LIF, PIK3R5, DTX3, HMGA2, MRM2, CACNA1D, COL5A1, NBN, RAD50, HDAC4, WNT7A, MAP3K14, PLA2G5, RB1, JAK2, ZBTB16, FGFR2, NKD1, MAP2K1, APC, LEF1, FZD10, DUSP6, DUSP4, TNFRSF10C, DUSP8, INHBA, RELA, WNT4, PIK3CB, PAX5, MMP7, BNIP3, MGMT, TNFRSF10B, ZC3H14, NF1, PRKACB, CHAD, CD19, LAT, NF2, GNA11, BMP7, NR4A3, GHR, PLD1, MAML2, PLAT, PPARG, UBE2T, EDC3, FZD3, SP1, NUBP1, POLE2, ZNF346, TFDP1, GADD45A, KIT, CARD11, PPP3CA, SMAD4, SFRP1, RPA3, ATR, PAX8, TERT, ARMH3, LEFTY1, FN1, STAG2, HSPA6, IL2RA, EPHA2, SF3B1, COL11A2, IL23A, IL1B, AXIN1, IL24, STAT1, SPP1, ZNF384, GNAS, PIK3R1, MCM4, CDK6, GLI3, PRKDC, COL1A1, HGF, AGK, H1-5, MAPK8IP2, HDAC10, SPRY1, PAK3, SMARCAL1, NR4A1, CRLF2, NUMBL, FLT1, SF3A3, POLD1, ARID2, PDGFA, POLD4, CCNA1, DNMT3A, CDC25A, CDKN1B, LAMA1, SLC4A1AP, RUNX1, SKP1, DTX4, XRCC1, PBRM1, BAD, LAMB3, JAG1, SSX1, DDB2, NFKB1, TCF7L1, PLAU, MRPS5, HOXA11, LTBP1, LRP2, CSF1R, FGF3, E2F1, FGF6, UBB, ABL1, THBS4, CEBPA, PRLR, GAS1, TMUB2, MET, ZNF143, IRAK3, GRIA3, BMP5, MAP3K20, ALK, FGF8, DUSP5, EIF4EBP1, SHC3, SIX1, TERF2IP, AKT2, FLT3, FGFR4, PLCB1, CBL, PPP3R1, FAAP24, MAP3K1, HELLS, SGK2, MUTYH, SPRY2, IL11RA, FGF19, IL1R1, WNT10B, PPP3CB, IFNA17, PTEN, LAMA3, CXXC4, FGF11, TSHR, RIF1, RFC3, KMT2C, CD274, CAPN2, RBX1, NGFR, TNC, ITGA3, PRKAR2A, H3-3A, KAT2B, PDGFC, MTMR14, ACD, EZH2, LEFTY2, IL23R, ITGA9, SMO, FGF16, MLF1, JAG2, ERCC3, CSF3R, KMT2D, JAK1, HDAC11, KDM5C, NRAS, FLNA, NFKBIA, ITGB8, CASP12, CD14, CTC1, GADD45G, H3C2, FANCC, SMC1B, FGF4, FEN1, IL3, SMARCA4, FANCF, PLCE1, CREBBP, EFNA2, MTOR, SIRT4, MFNG, FOSL1, PRKX, BCOR, RAC3, CSF3, XRCC3, SETBP1, VEGFC, NOL7, HSPB1, MAP2K6, GZMB, NOTCH1, B2M, NPM1, CBLC, FOXL2, SMARCB1, CDC6, DHX16, TSPAN7, TERF1, BAX, ACVR2A, RASA4, MDC1, AKT3, HPGD, PIK3R3, RRAS2, WNT11, IFNG, ERCC2, IL13, IBSP, TOP3A, RAC1, HDAC6, CREB5, PHF6, EFNA5, DUSP10, FGF13, FBXW7, CEBPE, GNAQ, PIK3CG, CTNNB1, NOTCH2, HDAC3, MAPK8IP1, NODAL, MED12, RFC4, CDC14A, MYCN, CDKN2C, CNOT10, ITGB3, SKP2, THBS1, GRIN1, PLA2G2A, RASAL1, FZD2, COL4A3, TCL1B, ERCC6, PIK3CA, MYB, TLR2, USP39, CYLD, EPO, RPS27A, CCNB3, DTX1, CHUK, BRCA1, IGF1, CREB3L1, NFE2L2, GATA3, EFNA1, WNT5A, PIAS1, HDAC1, CUL1, JUN, PPP2R2C, CAMK2B, MAPK8, NSD2, PLA2G4F, ETV1, CDK2, IL22RA1, FGF21, IKBKB, COL1A2, WNT16, LIFR, PDGFD, PDGFB, BAMBI, TIAM1, HDAC2, POLR2J, PTCH1, TNF, FST, KDM6A, PMS2, RPS6KA5, POLB, PRKAR2B, CACNA2D3, CHEK2, SHC4, COL4A4, MAPK1, GNG7, MAP3K12, FASLG, POT1, FUT8, FGF22, CDKN2D, ESR1, IRS1, AXIN2, RIN1, GADD45B, ASF1A, RXRG, ERBB2, CASP3, PAX3, MAP3K13, ACVR1B, COL4A6, GPATCH3, IL13RA2, CACNA1E, MMP3, GRIN2A, FANCE, SOS2, PRDM1, CIC, POLR2D, CACNA1C, RHOA, CDKN1A, EFNA3, FGFR1, PGF, SMC1A, PLA2G3, CALML6, TSLP, DLL3, DUSP2, IL7, FGF10, TPO, IL1R2, IL11, FGF1, MCM5, MAP2K4, CDC7, PTTG2, RAF1, PPP2CB, PCK1, IL6R, KRAS, PRL, PRKCB, NTRK2, ASXL1, MCM7, MYC, FANCA, RPS6KA6, CSF2, WIF1, TCF3, HES1, MEN1, LAMA5, ITGA2, RAC2, CASP8, BRCA2, SFRP4, PPP2R1A, EPOR, HOXA10, CACNA2D1, BMP6, CCND1, H2AX, TLR4, MSH6, GNGT1, H3C8, ITGA6, RASGRP2, WEE1, IDH1, POLR2H, NASP, PIK3R2, TP53, DAXX, VEGFD, FANCL, STAT4, HHIP, PIK3CD, IL20RB, COMP, ZIC2, ARNT2, PITX2, MPL, SMAD9, IL15, AFDN, IL12B, PTPN5, RELN, MAPK12, NSD3, COL11A1, FGF20, ANGPT1, COL4A5, IL12A, PPP2R2B, FUBP1, ARID1A, TNFSF10, PLCB4, GTF2H3, TNFRSF10D, IFNA2, PPARGC1A, SUMO1, FGF18, SOCS2, SMAD3, MAPK10, THEM4, FGF5, CDC25C, ETV4, SAP130, CDKN2A, RNF43, ZBTB32, ASF1B, AURKA, TNN, CLCF1, GATA1, CD40, CCNA2, SMAD2, MAPK3, NCOR1, GSK3B, TRAF7, PIM1, RET, PRKACA, IL5RA, E2F5, ITGB6, WNT10A, PALB2, FZD9, STK11, RAD21, MAP2K2, HSPA2, PLA2G10, RAD52, CACNG6, XRCC6, FLNC, PRKAR1B, TTC31, CNOT4, IL1RAP, DKK4, MLH1, MAPK9, CREB3L4, APH1B, COL3A1, BCL2A1, WNT7B, CACNA1H, TET2, XRCC4, PLCG2, MAP3K8, FANCG, ID4, UTY, HNF1A, STAT3, CACNB4, IL7R, PPP3R2, FGF17, HOXA9, SHC1

Column: 12967_2023_4264_MOESM5_ESM.xlsx-Feuil1-Unnamed_4
Caption: ninety-one pathogenic driver alterations were identified in 118 genes (Fig. 4A and Additional file **5**)  Additional file 5: Table S5. Deleterious DNA mutations identified by NGS (N=16 UCCC)
Genes (38): FGFR2, MTOR, PMS2, FANCI, ERBB4, ESR1, MDM2, PARP1, ATR, FGFR3, ARID1A, PIK3R1, PTEN, NF1, AR, CDKN2A, POLE, BTK, SMARCA5, TP53, ATM, EGFR, EZH2, ATRX, SMARCA4, APC, VANGL2, NTRK1, NOTCH3, XRCC1, ARID1B, XRCC2, NOTCH4, ERCC4, AKT1, BRCA1, PIK3CA, MSH3

Column: 12967_2023_4264_MOESM2_ESM.xlsx-Feuil1-Unnamed_2
Caption: using the 40 housekeeping and the six positive control probes. Processed data were then log**2**  Additional file 2: Table S2. Genes added to the Cancer Pathway panel for transcriptomic analyses
Genes (28): H1-5, TOP3A, POT1, BLM, XRCC5, ESR1, TINF2, TERT, TERF2IP, XRCC1, ACD, SUMO1, TERF1, XRCC3, TERF2, H2BC11, WRAP53, SLX4, PMS2, SMARCAL1, ASF1B, PALB2, H2AC13, AURKA, XRCC6, CTC1, RIF1, ASF1A

Column: 12967_2023_4264_MOESM1_ESM.xlsx-Feuille1-Table_S1_V11_NGS_panel_IPC_TS_SureSelect
Caption: coding exons and intron–exon boundaries of a panel of 794 target genes (Additional file **1**)  Additional file 1: Table S1. V11 NGS panel
Genes (792): MST1, MAP3K10, STAG2, RPS6KA4, CHD4, TPX2, TBL1XR1, PPP2R5C, MINK1, RBM10, DYNC1H1, EIF1AX, DSCAM, IRS1, RAB35, RAD18, TSC1, POLR1G, CCR4, INHBA, USP9X, VEGFA, CCN2, CRB1, TNFAIP3, DDR1, PTPN11, BCL10, ERBB2, LRRC7, RAC1, AMER1, RFC3, AXL, XPA, DIAPH1, EZR, JUN, NUP93, TBCD, HLA-A, PRKCQ, BARD1, RAD9B, RPA2, CEBPA, ELOC, SIK1, FBXW7, GSK3B, SRSF2, SNAPC5, ERRFI1, RAC2, NHEJ1, CREBBP, ANK3, CHEK2, GNAS, ZNF471, TMEM127, PCNA, SLX1B, BLK, MAP3K13, KMT2D, CSMD3, NFE2L2, BUB1B, MPL, BCOR, MDN1, ALK, NCOR2, IGF1, DIS3, ATRNL1, WEE1, AKAP9, PIK3CG, ADNP, MORC4, SMARCD1, CD70, H3-5, ALDOA, PRSS1, NTRK2, SDHAF2, CD40, MITF, NAV3, ITGAL, RUNX1, CALR, CCNE1, STAT3, MYB, H2AX, PIGF, SCRIB, BORCS8-MEF2B, IKZF1, ZNF276, FAM135B, H3C8, RNF8, MAP3K9, STAT6, H1-2, JAK1, WT1, RASA1, CRLF2, BRIP1, CSF1R, STK11, MYOD1, PRDM1, SH2B3, TGFBR2, PLCG2, PALB2, INPPL1, ACVR1B, RAD54B, PRKCH, L3MBTL3, XRCC4, CD276, INO80, XIAP, OTUD7A, RUNX2, ITGAV, WRN, LDLRAD2, CTLA4, H3C6, CD33, HFE, ROBO2, ZMYND10, MUC1, TAF1, SMAD2, MAP2K1, MBD1, CDKN2A, SLAMF7, LIG1, TBX3, MST1R, CCND3, KDM5A, IP6K1, RAD9A, FANCG, PDCD1, PRKCG, JAK2, GALNT12, MLH3, LATS1, ARID2, BTK, MEN1, H3C10, PNRC1, SBDS, MAPK1, BRAF, DNAJB1, PARP2, NOTCH3, ARG1, TBC1D12, IL12B, PRKCE, EPHA5, ECT2L, FLT1, NR1I2, ATRX, HNF1A, PBRM1, IGF2, ROR1, CCL2, CACNA1S, GRM1, ALOX12B, MFSD11, TFE3, TSHR, RIT1, ERCC2, MYCL, ZNF703, VRK2, DNMT3A, PAX5, BRD4, PDGFRB, IL12A, NF2, RFC5, MSH6, IDH2, CUX1, CD22, PTCH2, IPO7, MGA, RAD51C, CAP2, BBC3, CDK4, LMO1, PRICKLE1, FOXO1, MUS81, SLIT2, RPTOR, KMT2C, SDHC, SELP, FLCN, SOX9, TNFRSF14, BLM, RICTOR, CCND2, SDCCAG8, XRCC3, CENPA, CASP8, CBLB, CTNNB1, BCL2L11, ABL2, INSR, AFF2, MAD2L2, ZHX2, GATA1, ARAF, CDC27, ZNF620, MDM4, FGFR3, TAOK1, FANCB, H3C7, KDR, NTRK3, UBXN11, PSMB5, SMAD3, RARA, SETD2, POLA1, FANCD2OS, KLC1, ANGPT2, B2M, ING1, BOLA2, HSPG2, CDK8, LIG3, IL7R, SMO, FGF4, TNFRSF9, RAD54L, VANGL1, FYN, ATR, BCL2, NTN4, RFC4, PAK1, RUNX3, AIP, EPHA7, PREX2, TDP1, L3MBTL4, AJUBA, BABAM1, GEN1, REL, FGF3, TREX1, MADD, SPOP, ZFHX3, MICAL2, INHA, ATRIP, NOTCH2, CD4, VTCN1, TET2, COP1, ETV6, PCBP1, GNA11, IDH1, PTPRT, DHFR, CD3G, H3C12, FLT4, RIF1, TNFRSF10A, ETV1, PHOX2B, RPS6KB2, EIF2S2, PAK5, H3C14, USH2A, PTEN, PIK3CD, KLF4, GNPTAB, FANCD2, CHEK1, RFC2, IL6R, TSC2, XRCC2, FGFR4, TAP1, PIK3CA, VANGL2, IL1B, RECQL4, SYNE1, TET1, H3C4, CDKN2B, KDM6A, BCL2L1, EME1, TBC1D1, MYCN, SF3B1, SACS, POLE, DIS3L2, AXIN2, EPHA6, EME2, RECQL, DMD, CDK12, FH, RPL22, SH2D2A, PTK7, CD274, REV3L, FGF19, EIF4E, MS4A1, ANKRD11, FOXA1, BAP1, H3C11, H3C2, FOXL2, SMARCAD1, PRKCB, RNF43, AR, YES1, SNX25, MBTPS1, SDHD, PIK3R1, CIC, CYLD, MRE11, STX2, BMPR1A, TRAF7, HGF, H3C3, MET, PMS2, BIRC3, FANCE, DNMT1, RAD51, IRS2, TTLL9, DNER, RET, PMAIP1, PSMC3IP, AKT3, TENT5C, ARID5B, MAP3K14, ATM, SDHA, NOTCH4, ASXL2, NSD1, POLD3, ERCC1, NTRK1, CD74, APOB, TCF3, CD79B, EIF4A2, CCDC107, FANCI, RECQL5, ERCC3, ZNF143, GLI1, GPC3, UIMC1, FSBP, POLD1, ADAMTS16, SPEN, CD248, CDKN1C, ITGA4, TOE1, RAD51AP1, RPS6KC1, EPHB2, PPM1D, ERBB3, EGFR, SLX1A, NEGR1, MSH2, NUTM1, TEK, MAP4K3, ASXL3, FEN1, PIK3R3, ERCC5, PPP2R1A, HOXB13, NKX3-1, RHBDF2, TRPC1, KLHL8, TNFSF13B, GATA6, MSH3, LYN, PARP1, ITK, TNFRSF12A, NF1, SMARCA2, CRKL, SH2D1A, ERG, DCUN1D1, IRF4, PLK2, YAP1, CDKN1B, H3C13, NCAM1, RHEB, UBE2N, NGF, MALT1, SLX4, PLK1, COL6A3, MUTYH, POLD2, ERBIN, EPCAM, MXRA5, FOXP1, H3-3B, ACVR1, HUS1, DNA2, NBN, TXNDC8, GPNMB, BCL6, IL10, IGF1R, FGFR1, RPA4, XPO1, SUZ12, IL2RB, EP300, ICAM1, AXIN1, IFNGR1, ROS1, MAP2, TGFBR1, FANCL, BCLAF1, ZRSR2, PGR, FNTA, XRCC1, POLQ, NPM1, ACVR2A, GNAQ, ROBO1, FGFR2, EPHA3, PINK1, NCOA3, PMS1, ZNF750, INPP4A, CDC73, ID3, RAF1, GATA3, INSRR, DAXX, E2F3, ZNF217, TNFRSF10B, RXRA, INS-IGF2, RAD51B, SIRT1, RBBP8, RAD52, MCPH1, ZRANB3, MAPK4, EGFL7, PAK6, ZNRF3, EED, CCND1, PRKAR1A, KMT2B, KRAS, KEAP1, TMPRSS2, MAP3K4, FRK, SMARCA5, EZH2, PIK3R2, GRIN2A, MTOR, POLG, OXSR1, SOCS1, RFC1, MAP2K4, AURKB, ASXL1, KIT, LEPROTL1, FAT1, LCK, DIAPH2, EWSR1, MEF2B, JAK3, TET3, GPSM3, RHOQ, GPR149, EXT2, PIK3C2G, RAD1, CENPF, H2BC5, MLX, SYK, TNFRSF8, LTK, ARHGAP35, MAP3K1, FLT3, SGK1, MYD88, CMYA5, SDHB, DLL4, CD3E, RAD21, FANCF, PPP6C, SHQ1, FNTB, KMT2A, BRCA1, TOP1, CUL3, HEATR5B, NRAS, U2AF1, RTEL1, RPA1, ROR2, VEGFB, TP63, NSMCE4A, XBP1, NAB2, NCOR1, PYROXD1, PARP4, PRF1, SOX17, CDH1, GPS2, GOT1, LIG4, SMARCB1, RIPK4, SLC1A3, PARP3, MCL1, RB1, BOLA2B, TRIM23, C3orf70, PIF1, IRF6, TGFB2, TP53BP1, TP53, TCP11L2, ESR1, AKT1, ARID1B, NSMCE2, H3-3A, AFDN, NSMCE1, SMARCAL1, IL23A, NFKBIA, RAD50, DICER1, CDK6, XPC, CTCF, TGFB3, DDB2, POLD4, ARID1A, MTUS1, FBXO11, MLH1, FANCA, NOTCH1, ERCC4, CNOT3, FAM20A, SUPT3H, CTNNA1, RYBP, MECOM, CARD11, FANCC, H3C1, BRCA2, RSBN1L, SLC44A3, STAT5A, MAPK3, LRP1B, NKX2-1, EPHB1, BIVM-ERCC5, HRAS, H3C15, MSLN, SLC4A5, STAT5B, PTCH1, PIK3CB, SOX2, CEP57, FZD7, MDC1, FANCM, SIRT4, CD38, KDM5C, REV1, XRCC6, TSPAN1, H3-4, MYC, STK40, IKBKE, EPHA2, MAP2K2, PTK2, DDR2, PRKACA, TNFRSF11A, CXCR4, XRCC5, PTPRD, AURKA, PARD3, IL2RA, TRAF2, CDKN1A, RAD51D, PACRG, RHOA, DNMT3B, EXO1, CBL, GATA2, FUBP1, PIM1, TCF7L2, FOXQ1, MAX, ZFP36L1, CDKN2C, PAX8, NBPF1, SMARCA4, CBFB, DOT1L, ELF3, SMAD4, HCK, MED23, MYH9, PARP9, PRKDC, ABL1, VHL, CD79A, GREM1, ICOSLG, RAD17, PDPK1, IGSF10, FES, PIK3C3, MED12L, PRKN, MED12, PTPRS, LRRC1, TERT, INPP4B, AKT2, LCP1, ALKBH6, ERBB4, PDGFRA, SUFU, CD52, FGR, APC, SOS1, CCDC6, ABRAXAS1, RPA3, NEB, PHF6, MLIP, CSF3R, CHURC1-FNTB, PRICKLE2, MDM2, MYH2, LATS2, SRC, EXT1
